Paper: PMC10882620
Gene lists read by software from the paper's tables and supplementary files (Rummagene). Names were converted to human gene symbols, whatever the organism studied; row order is not kept.

Column: ao3c07555_si_001.pdf-10-N16; ao3c07555_si_001.pdf-10-N2
Genes (10): C6 C3 C4A C5 SUPT20H C2 C9 C7 PLAC8 C12orf57
